Paper: PMC13713567
Source: Rummagene, which extracts columns of genes from supplementary tables. Genes are given as human symbols even where the study used another organism, and not in the table's order.

Column: 41598_2026_75643_MOESM1_ESM.xlsx-Supp_Table_S1-Unnamed_1
Genes (28): IL18 CCL4 CXCL5 IGFBP4 CCL11 TNF MMP9 MB CST3 CXCL11 IL6 MMP2 CCL17 CXCL13 CCL5 IL4 CCL20 SPP1 CCL2 CXCL10 CRP CXCL9 VEGFA CCL3 CXCL1 MPO IL1RN LCN2
